Gene lists read by software from the paper's tables and supplementary files (Rummagene). Names were converted to human gene symbols, whatever the organism studied; row order is not kept.

Genes (627): AAAS, ABCB6, ABCB8, ABCD3, ABCE1, ABCF1, ABCF2, ACAA1, ACACA, ACACB, ACAD9, ACAT1, ACLY, ACOT7, ACOT9, ACOX1, ACSL3, ACSL5, ACTG1, ACTN1, ACTN4, ADAR, ADH5, AGL, AGPS, AHCY, AHSA1, AIMP2, AIP, ALDH18A1, ALDH2, ALDOA, ALDOC, ALG1, ANAPC5, ANXA1, ANXA11, ANXA2, ANXA3, ANXA4, ANXA5, ANXA6, AP1B1, AP1G1, AP2A1, AP2B1, AP2M1, AP3D1, AP3M1, APEH, APEX1, API5, APOA1, APOB, APOE, ARCN1, ARF1, ARF4, ARF6, ARL3, ARPC3, ARPC4, ASNS, ASPH, ATAD2, ATG3, ATP5PD, ATP5PO, ATP6V0A1, BAG2, BAG6, BANF1, BAZ1B, BCAP31, BID, BLVRB, BMS1, BOLA2, BOP1, BTAF1, BUD31, BZW1, C1QBP, C6orf58, CALR, CAND1, CAP1, CAPG, CAVIN1, CBX3, CCT6A, CDC37, CDC42, CDK1, CDS2, CHD4, CISD2, CKAP5, CLIC1, CLPX, CLU, CMC2, CNBP, CNIH4, CNOT1, COPA, COPB1, COPB2, COPG1, COTL1, COX15, COX20, CPNE3, CPSF1, CPSF3, CPSF6, CPSF7, CPT1A, CSDE1, CSE1L, CSN2, CSRP1, CTR9, CUL1, CUL2, CUL3, CYB5B, CYCS, DCTN1, DDA1, DDB1, DDOST, DDX1, DDX17, DDX18, DDX21, DDX24, DDX3X, DDX5, DDX54, DDX6, DECR1, DEK, DENR, DGKI, DHCR7, DHRS2, DHX15, DHX29, DHX30, DHX32, DHX38, DHX9, DKC1, DLD, DNM1L, DNMT1, DOCK6, DOCK7, DRG1, DRG2, DSG2, DUT, ECI1, ECPAS, EDC4, EEF1A1, EEF1B2, EEF1D, EEF1G, EEF2, EIF3A, EIF3B, EIF3C, EIF3D, EIF3E, EIF3H, EIF3K, EIF3L, EIF3M, ELAVL1, EMC1, EMG1, EPHA2, EPPK1, ERH, ERP29, ERP44, ESYT1, ETFA, EWSR1, F11R, FABP5, FAM3C, FAS, FEN1, FIS1, FKBP4, FLNA, FLNB, FOCAD, FSCN1, FTO, FUBP1, FUBP3, FUS, FXR2, G3BP1, G6PD, GALE, GALM, GANAB, GATD3, GCAT, GCN1, GCSH, GFM1, GFPT1, GGH, GNAI2, GNL3, GPAM, GPAT3, GPD2, GRSF1, GSTK1, GSTO1, GSTP1, GTPBP4, GUF1, H1-0, H2AX, H2AZ2, HACD3, HACL2, HADHA, HADHB, HAT1, HBB, HDAC1, HDAC2, HEXB, HINT2, HIP1R, HK1, HMGB1, HMGB3, HMOX1, HMOX2, HNRNPC, HNRNPD, HNRNPF, HNRNPK, HNRNPL, HNRNPM, HNRNPR, HNRNPU, HPRT1, HSD17B10, HSDL2, HSPA5, HSPA8, HSPA9, HSPB1, HUWE1, HYOU1, IDE, IDH3A, IDI1, ILF2, ILF3, ILK, IMMT, IMPA1, INTS5, IPO4, IPO5, IPO7, IPO9, ISYNA1, ITPR3, ITPRID2, KCNH1, KDSR, KHSRP, KIF23, KIF5B, KLC1, KPNB1, KRR1, KRT8, KTN1, LAMP1, LARP4, LAS1L, LASP1, LBR, LDHA, LDHB, LETM1, LMNA, LMNB1, LMNB2, LRBA, LYAR, MAGOHB, MAP2, MATR3, MBOAT7, MCCC1, MCM2, MCM3, MCM4, MCM5, MCM6, MCM7, MCTS1, MDN1, MET, MFN1, MGST3, MICOS13, MIF, MLEC, MOB1A, MOGS, MOV10, MSH6, MT-CO2, MTA2, MTAP, MTDH, MTOR, MTPN, MYH9, MYL6, MYO1B, MYO1C, MYO1D, MYO6, MYOF, NAA15, NAMPT, NAT10, NCBP1, NELL1, NLE1, NME1, NME2, NMT1, NOC3L, NOC4L, NONO, NOP56, NOP58, NOP9, NPLOC4, NPM1, NQO1, NRDC, NSA2, NSDHL, NSUN2, NUDT5, NUMA1, NUP37, NUP54, NUP93, NUP98, NUTF2, NXN, OAS3, OAT, OGA, OLA1, OPA1, ORC3, ORC5, OSBP2, OSTF1, P4HA1, P4HB, PA2G4, PABPC1, PAK2, PANX1, PARK7, PARP1, PBK, PCBP1, PCBP2, PCCA, PCID2, PCNA, PDCD11, PDE12, PDIA3, PDIA4, PDIA6, PDP1, PDS5A, PDS5B, PDXK, PEBP1, PEPD, PFDN5, PGAM1, PGAM5, PGK1, PGM1, PGM2, PGM3, PHB1, PHB2, PHGDH, PI4KA, PIGS, PLCB3, PLEC, PLIN3, PLOD1, POLR2A, POLR2B, PPIA, PPIB, PPID, PPM1G, PPP1CA, PPP2R1A, PPP5C, PRDX1, PRDX2, PRDX3, PRDX4, PRDX5, PRDX6, PRKDC, PRKRA, PRMT1, PRPF19, PRPS2, PSIP1, PSMD1, PSMD2, PSMD3, PSMD6, PSMD8, PSME2, PSME3, PSME4, PSPC1, PTBP1, PTGES2, PTH2, PUF60, PWP2, PYCR2, PYGB, PYGL, QSOX2, RAB10, RAB1B, RAB2A, RAB5C, RAB7A, RAB8B, RAN, RAP1B, RBBP4, RBM25, RBM8A, RBMX, RBP2, RCC1, RCC2, RDH13, REEP6, RFC1, RFC4, RFC5, RGS11, RHOA, RO60, RPA1, RPA2, RPF2, RPIA, RPL14, RPN1, RPN2, RPP30, RRAS, RRBP1, RRM1, RRP12, RTCB, RTF2, RTN4, S100A6, SACM1L, SAFB2, SAMM50, SAP18, SAR1A, SART3, SCFD1, SEPTIN7, SEPTIN9, SET, SF3B1, SF3B3, SF3B4, SFPQ, SFXN1, SGPL1, SIN3A, SKP1, SLC25A10, SLIRP, SMC1A, SMC3, SMU1, SND1, SNRPD2, SNRPD3, SOAT1, SON, SPAG1, SPTBN1, SRP54, SRP68, SRP72, SRPK1, SRPRB, SRRT, SRSF5, SRSF7, SSRP1, STIM1, STIP1, STRAP, STRN, STT3A, STT3B, SURF4, SYNC, TAF6L, TBCA, TBCD, TBL3, TCEA1, TECR, TEX10, TFCP2, TFRC, THOP1, TIAL1, TIMM50, TKT, TLN1, TNPO1, TNPO2, TNPO3, TOMM34, TOMM40, TOP1, TOP2A, TPD52L2, TPM3, TPR, TPT1, TRA2B, TRAP1, TRIM28, TRIP12, TRRAP, TSR1, TTI1, TUFM, TWF2, TXNL1, TXNRD1, U2AF2, U2SURP, UBA1, UBE2I, UBE2K, UBE2N, UBE2O, UBR4, UBR5, UFL1, UGDH, UHRF1, UQCRC1, USO1, USP9X, UTP18, UTP20, UTP3, VAPA, VBP1, VDAC1, VDAC2, VDAC3, VMP1, VPS29, VPS35, VWA8, WDFY3, WDR1, WDR12, WDR3, WDR36, WDR43, WDR46, WDR5, WDR82, XPO1, XPO5, XPO7, XPOT, XRCC5, XRCC6, XRN2, ZMPSTE24, ZW10
Column: srep07896-s2.xls-Sheet1-Accession_1
Caption: Supplementary InformationSupplematary Table 1

Genes (582): AAAS, ABCB6, ABCB8, ABCD3, ABCE1, ABCF1, ACAA1, ACACB, ACAD9, ACAT1, ACLY, ACOT7, ACOT9, ACOX1, ACSL3, ACSL5, ACTG1, ACTN1, ACTN4, ADAR, ADH5, AGL, AGPS, AHCY, AHSA1, AIMP2, AIP, ALDH18A1, ALDH2, ALDOA, ALDOC, ALG1, ANXA1, ANXA11, ANXA2, ANXA3, ANXA4, ANXA5, ANXA6, AP1G1, AP2A1, AP2B1, AP2M1, AP3D1, AP3M1, APEH, APEX1, API5, APOA1, APOB, APOE, ARCN1, ARF1, ARF4, ARF6, ARL3, ARPC3, ARPC4, ASNS, ASPH, ATAD2, ATG3, ATP5PD, ATP5PO, ATP6V0A1, BAG2, BAG6, BANF1, BCAP31, BLVRB, BMS1, BOLA2, BOP1, BTAF1, BUD31, BZW1, C1QBP, C6orf58, CALR, CAND1, CAP1, CAPG, CAVIN1, CBX3, CCT6A, CDC37, CDC42, CDK1, CHD4, CISD2, CKAP5, CLIC1, CLU, CMC2, CNBP, CNIH4, CNOT1, COPA, COPB1, COPB2, COPG1, COTL1, COX15, CPNE3, CPSF1, CPSF3, CPSF6, CPSF7, CPT1A, CSDE1, CSE1L, CSN2, CSRP1, CTR9, CUL1, CUL2, CUL3, CYB5B, CYCS, DCTN1, DDA1, DDB1, DDOST, DDX1, DDX18, DDX21, DDX24, DDX3X, DDX5, DDX6, DECR1, DEK, DENR, DGKI, DHCR7, DHRS2, DHX15, DHX30, DHX38, DHX9, DKC1, DLD, DNM1L, DNMT1, DOCK7, DRG1, DSG2, DUT, ECI1, ECPAS, EEF1A1, EEF1B2, EEF1D, EEF1G, EEF2, EIF3A, EIF3B, EIF3C, EIF3D, EIF3E, EIF3H, EIF3K, EIF3L, EIF3M, ELAVL1, EMC1, EMG1, EPHA2, EPPK1, ERH, ERP29, ERP44, ESYT1, ETFA, EWSR1, F11R, FABP5, FAM3C, FAS, FEN1, FIS1, FKBP4, FLNA, FLNB, FSCN1, FTO, FUBP1, FUBP3, FUS, FXR2, G3BP1, G6PD, GALE, GALM, GATD3, GCAT, GCN1, GCSH, GFM1, GFPT1, GGH, GNAI2, GNL3, GPAT3, GPD2, GRSF1, GSTK1, GSTO1, GSTP1, GTPBP4, H1-0, H2AX, H2AZ2, HACD3, HACL2, HADHA, HADHB, HAT1, HBB, HDAC1, HEXB, HIP1R, HK1, HMGB1, HMGB3, HMOX1, HMOX2, HNRNPC, HNRNPD, HNRNPF, HNRNPK, HNRNPL, HNRNPM, HNRNPR, HNRNPU, HPRT1, HSD17B10, HSDL2, HSPA5, HSPA8, HSPA9, HSPB1, HUWE1, HYOU1, IDE, IDH3A, IDI1, ILF2, ILF3, ILK, IMPA1, INTS5, IPO4, IPO5, IPO7, IPO9, ISYNA1, ITPR3, ITPRID2, KCNH1, KDSR, KHSRP, KIF23, KIF5B, KLC1, KPNB1, KRR1, KRT8, KTN1, LAMP1, LARP4, LAS1L, LASP1, LBR, LDHA, LDHB, LETM1, LMNA, LMNB1, LMNB2, LRBA, LYAR, MAGOHB, MAP2, MATR3, MBOAT7, MCM2, MCM3, MCM4, MCM5, MCM6, MCM7, MCTS1, MDN1, MET, MFN1, MGST3, MICOS13, MIF, MOB1A, MOV10, MSH6, MTA2, MTAP, MTDH, MTOR, MTPN, MYH9, MYL6, MYO1B, MYO1C, MYO1D, MYO6, MYOF, NAA15, NAMPT, NAT10, NCBP1, NELL1, NME1, NME2, NMT1, NOC3L, NOC4L, NONO, NOP56, NOP58, NOP9, NPLOC4, NPM1, NQO1, NRDC, NSA2, NSDHL, NSUN2, NUDT5, NUMA1, NUP37, NUP54, NUP93, NUP98, NUTF2, NXN, OAS3, OAT, OGA, OLA1, OPA1, ORC3, ORC5, OSBP2, P4HA1, P4HB, PA2G4, PABPC1, PAK2, PARK7, PARP1, PBK, PCBP1, PCBP2, PCNA, PDCD11, PDE12, PDIA3, PDIA4, PDIA6, PDP1, PDS5A, PDS5B, PDXK, PEBP1, PEPD, PFDN5, PGAM1, PGAM5, PGK1, PGM1, PGM2, PGM3, PHB1, PHB2, PHGDH, PI4KA, PLCB3, PLEC, PLIN3, PLOD1, POLR2A, POLR2B, PPIA, PPIB, PPID, PPM1G, PPP1CA, PPP2R1A, PRDX1, PRDX2, PRDX3, PRDX4, PRDX5, PRDX6, PRKDC, PRKRA, PRMT1, PRPF19, PRPS2, PSIP1, PSMD1, PSMD2, PSMD3, PSMD6, PSMD8, PSME2, PSME3, PSME4, PSPC1, PTBP1, PTGES2, PTH2, PUF60, PWP2, PYCR2, PYGB, PYGL, QSOX2, RAB10, RAB1B, RAB2A, RAB5C, RAB7A, RAN, RAP1B, RBBP4, RBM25, RBM8A, RBMX, RBP2, RCC1, RCC2, REEP6, RFC1, RFC4, RFC5, RGS11, RHOA, RO60, RPA1, RPA2, RPF2, RPIA, RPL14, RPN1, RPN2, RPP30, RRAS, RRBP1, RRM1, RRP12, RTCB, RTF2, RTN4, S100A6, SAFB2, SAMM50, SAP18, SAR1A, SART3, SCFD1, SEPTIN7, SEPTIN9, SET, SF3B1, SF3B3, SF3B4, SFPQ, SFXN1, SIN3A, SKP1, SLIRP, SMC1A, SMC3, SMU1, SND1, SNRPD3, SOAT1, SPAG1, SPTBN1, SRP54, SRP68, SRP72, SRPK1, SRPRB, SRRT, SRSF5, SRSF7, SSRP1, STIP1, STRAP, STRN, STT3A, STT3B, SURF4, SYNC, TAF6L, TBCA, TBCD, TBL3, TCEA1, TECR, TEX10, TFCP2, TFRC, THOP1, TIAL1, TKT, TLN1, TNPO1, TNPO2, TNPO3, TOMM34, TOMM40, TOP1, TOP2A, TPD52L2, TPM3, TPR, TPT1, TRA2B, TRAP1, TRIM28, TRIP12, TRRAP, TSR1, TTI1, TUFM, TWF2, TXNL1, TXNRD1, U2AF2, UBA1, UBE2I, UBE2K, UBE2N, UBE2O, UBR4, UBR5, UFL1, UGDH, UHRF1, UQCRC1, USO1, USP9X, UTP18, UTP20, UTP3, VAPA, VBP1, VDAC1, VDAC2, VDAC3, VPS29, VPS35, VWA8, WDFY3, WDR1, WDR12, WDR3, WDR36, WDR43, WDR46, WDR5, WDR82, XPO1, XPO5, XPO7, XPOT, XRCC5, XRCC6, XRN2, ZMPSTE24, ZW10
Column: srep07896-s3.xls-Sheet1-Accession_1
Caption: Supplementary InformationSupplematary Table 2

Paper: PMC5379034
